Paper: PMC11513043 (part 2 of 2)
Gene lists read by software from the paper's tables and supplementary files (Rummagene). Names were converted to human gene symbols, whatever the organism studied; row order is not kept.

Column: 41525_2024_436_MOESM1_ESM.pdf-43-LINGO4; 41525_2024_436_MOESM1_ESM.pdf-43-LINGO4_1
Genes (45): LMTK3, LRFN5, LPL, LRP1, ADGRL1, LONP1, LRRC32, LRP5, LMAN2L, LMOD3, LITAF, LRCH3, LRRK2, LTN1, LRRC7, LRP4, ADGRL2, LRPPRC, LIPT1, LRRK1, LYST, LIPA, LZTFL1, LMNB1, LRP1B, LMBRD2, LMNA, LIPT2, PLPPR4, LTC4S, LRRC40, LMNB2, LRRIQ3, LPIN1, LSM1, LSS, LRAT, LINS1, LPIN3, LYRM7, LRSAM1, LRP2, LYRM4, LMBRD1, LRP12

Column: 41525_2024_436_MOESM1_ESM.pdf-44-LZTR1
Genes (39): MAPKAPK5, MADD, MAB21L1, MAGI1, MAPK8IP3, MAST1, MASP1, MAP2K2, MAMDC2, MAGED2, MANBA, MAGT1, MAP1B, MATR3, MAG, MAGEA11, MAPK3, MAPT, MAPK10, MAF, MAPK8, MAN1B1, MAP3K7, MACROD2, MAOA, MAP4K4, MAT1A, MAP2K1, MAB21L2, MAGI2, MATN4, MAP2, MAN2B2, MACF1, MAPK1, MARS2, MAN2B1, MAGEL2, MAPRE2

Column: 41525_2024_436_MOESM1_ESM.pdf-44-LZTR1_1
Genes (40): MAP2K2, MAG, MADD, MAGI2, MASP1, MAPK8IP3, MAPRE2, MAB21L2, MAP4K4, MAGEL2, MAP3K7, MAGI1, MAT1A, MAP2K1, MAP2, MAN2B2, MAN1B1, MAPK10, MATN4, MAB21L1, MAPKAPK5, MAPK3, MAGEA11, MATR3, MAPK1, MANBA, MARS1, MAPT, MAST1, MACROD2, MAN2B1, MAGED2, MAP1B, MAGT1, MARS2, MAOA, MAF, MACF1, MAMDC2, MAPK8

Column: 41525_2024_436_MOESM1_ESM.pdf-45-MAX; 41525_2024_436_MOESM1_ESM.pdf-45-MAX_1
Genes (40): MCCC1, MB, MBD4, MCCC2, MBNL3, MEGF8, MEF2D, MET, MDM2, MED12, MEN1, MBTPS2, MEF2C, MCM3AP, MEPCE, MECR, MESD, MED23, MDH2, MECP2, MELK, MDGA2, MED17, MCM4, MED13L, MED12L, MED27, MEGF10, MCTP2, MEIS2, MCOLN1, MCEE, MBD5, MCPH1, MECOM, MDH1, MED25, MED13, MBOAT7, MEGF9

Column: 41525_2024_436_MOESM1_ESM.pdf-46-METAP1; 41525_2024_436_MOESM1_ESM.pdf-46-METAP1_1
Genes (44): MLH3, MGP, MICU2, MLH1, MINPP1, MLLT1, MMAA, MOCS1, MLXIPL, MKS1, MN1, METTL4, MFF, MFN2, MFSD2A, MGME1, MAP3K20, MID1, MLYCD, MRTFB, MICU1, MME, MKKS, MFSD11, MNX1, MMP21, MOCS2, MID2, MMADHC, MIPEP, MIA3, MFSD8, MMP13, METTL5, MLC1, MFRP, MMAB, MKRN3, MMGT1, MMACHC, MIB1, MGAT2, MITF, METTL23

Column: 41525_2024_436_MOESM1_ESM.pdf-47-MOGS; 41525_2024_436_MOESM1_ESM.pdf-47-MOGS_1
Genes (37): MRPS25, MROH5, PALS1, MPDU1, MSTO1, MSL2, MPDZ, MSTN, MRPS2, MPLKIP, MRPL12, MRPS34, MPV17, MRPL10, MRE11, MRPS14, MRPS16, MPZ, MPHOSPH8, MRPL24, MSMO1, MPL, MRAS, MSH3, MSL3, MRPL44, MORC2, MPC1, MSS51, MRPL3, MPI, MSH2, MRPS22, MRPS35, MT-ATP6, MSH6, MRPS7

Column: 41525_2024_436_MOESM1_ESM.pdf-49-MTHFD1; 41525_2024_436_MOESM1_ESM.pdf-49-MTHFD1_1
Genes (40): MYBPC3, MYH10, MTM1, MYBPC1, MYL3, MYH8, MTMR2, MTHFR, MTR, MYL2, MTOR, MYH13, MYL4, MYH9, MTMR14, MYLK2, MUTYH, MYCN, MYH14, MXRA8, MTO1, MTRR, MYH7, MTMR9, MTIF2, MMUT, MUC3A, MTHFS, MYH6, MUC5B, MVK, MYH2, MYO18B, MYH3, MTPAP, CAVIN4, MTTP, MUSK, MYL1, MTSS2

Column: 41525_2024_436_MOESM1_ESM.pdf-50-MYO1A; 41525_2024_436_MOESM1_ESM.pdf-50-MYO1A_1
Genes (42): MYT1L, MYO7A, NADSYN1, MYO1E, NADK2, NARS1, NCAPD2, NBAS, MYSM1, NACC1, NAGLU, MYOCD, NCKAP1, NBEA, NCAPG2, MYO1H, ASPNAT, MYOD1, NCDN, NCOA1, MYRF, NAGA, NAA15, MYO9A, MYO5A, NARS2, NANS, NCKAP5, MYOT, NAA10, NCAPH, NAPB, ICE2, MYPN, NBN, NAT10, NAA35, NAPRT, NAGS, NCAPD3, MYOZ2, NALCN

Column: 41525_2024_436_MOESM1_ESM.pdf-51-NCOR1; 41525_2024_436_MOESM1_ESM.pdf-51-NCOR1_1
Genes (41): NDUFAF4, NDUFAF5, NDUFS4, NDUFB8, NDE1, NDUFA6, NDUFAF3, NDUFA11, NECAP1, NECAP2, NDUFB9, NDUFA2, NDUFV2, NDUFS8, NDUFA10, NDUFAF6, NDUFC2, NDN, NDUFA1, NDP, NDUFV1, NDUFA13, NEB, NDST1, NDUFB3, NDUFS3, NDUFB10, NSMCE3, NDUFS1, NDUFAF1, NDUFA12, NDUFS2, NDUFS7, COXFA4, NDRG1, NDUFB11, NDUFA8, NDUFA9, NDUFAF2, NCOR2, NDUFS6

Column: 41525_2024_436_MOESM1_ESM.pdf-52-NEDD4L; 41525_2024_436_MOESM1_ESM.pdf-52-NEDD4L_1
Genes (43): NIPBL, NEUROG1, NKX2-5, NEXN, NHLRC1, NLGN2, NLGN1, NID1, NFU1, NF1, NLGN4Y, NFXL1, NIN, NF2, NGLY1, NEO1, NKX6-2, NEMF, NEU1, NLGN3, NHLRC2, NFASC, NFIA, NFIX, NLRP3, NEUROD2, NEK1, NEFH, NIPA1, NLGN4X, NEURL4, NFIB, NKX2-1, NFE2L3, NFE2L2, NEK9, NHP2, NFKB2, NEFL, NHS, NKAP, NGFR, NGF

Column: 41525_2024_436_MOESM1_ESM.pdf-53-NLRP4; 41525_2024_436_MOESM1_ESM.pdf-53-NLRP4_1
Genes (43): NOP56, NPHS1, NPC2, NPHP1, NPAP1, NPHP3, NPAS4, NRG3, NR4A2, NPRL3, NNT, NTNG1, NRXN3, NPRL2, NPC1, NSUN2, NSDHL, NOTCH1, NR1I3, NPPA, NT5C2, NPAS3, NPM1, NRAS, NMNAT2, NSD1, NTHL1, NRXN1, NTN1, NMNAT1, NOTCH3, NTRK1, NR2F1, NTNG2, NONO, NRXN2, NT5C3A, NTRK2, NOVA2, NOP10, NR3C2, NRROS, NUAK1

Column: 41525_2024_436_MOESM1_ESM.pdf-54-NUBPL; 41525_2024_436_MOESM1_ESM.pdf-54-NUBPL_1
Genes (39): NYX, OTC, OSGEP, NUDT2, ODC1, NUP214, NUS1, OPTN, NUP37, OSTC, OGT, OFD1, NUP62, ORC6, ORAI1, OGDHL, NUP88, OCM2, OCLN, NXN, OR2A12, OBSCN, NUP155, ORC4, OCRL, NUP107, STN1, OAT, NUP188, NUP205, NUP133, OPHN1, OGDH, ORC1, OGG1, OPA1, OSTM1, OPA3, OBSL1

Column: 41525_2024_436_MOESM1_ESM.pdf-55-OTUD5; 41525_2024_436_MOESM1_ESM.pdf-55-OTUD5_1
Genes (43): OTUD6B, PCCB, P4HTM, PANK2, PCBP1, PAH, PAX6, OXR1, P4HB, PAX3, PANX1, PARK7, PABPN1, OTUD7A, PACS2, PAX7, OXCT1, PARS2, PAPOLG, PAX1, PC, PARN, PAICS, PAK2, PAX5, PBX1, OTX2, PCCA, PARD3B, PAK1, PAM16, PAFAH1B1, PAX2, PALB2, P4HA3, PAX8, PRKN, PCBD1, PARP1, PAK3, PAX9, PACS1, PASK

Column: 41525_2024_436_MOESM1_ESM.pdf-56-PCDH12; 41525_2024_436_MOESM1_ESM.pdf-56-PCDH12_1
Genes (47): PDK2, PECR, PEX19, PCOLCE, PDPR, PEX2, PEX11B, PCDHB4, PDSS1, PDGFB, PDCD1, PDSS2, PDE10A, PCNA, PEX16, PDCD6IP, PEX10, PCDHA13, PCSK9, PCLO, PDHX, PEX13, PEPD, PDP1, PCNT, PEX1, PDYN, PDGFRB, PDE4D, PDE6D, PEX26, PEX14, PDGFRA, PDE4DIP, PDHA1, PDK3, PCK1, PET117, PET100, PCDH15, PDE2A, PDHB, PEX12, PCDH19, PCYT2, PCDHGA10, PCGF2

Column: 41525_2024_436_MOESM1_ESM.pdf-57-PEX3; 41525_2024_436_MOESM1_ESM.pdf-57-PEX3_1
Genes (40): PGAP2, PHF2, PHOX2A, PGM1, PHKA1, PI4K2A, PHKA2, PGA5, PHF12, PIBF1, PHF3, PHF21A, PIEZO1, PI4KA, PHACTR1, PGAM5, PHF6, PHYH, PHKG2, PGAP1, PEX6, PHOX2B, PHLPP1, PHF7, PHIP, PHGDH, PGAM2, PFN1, PFKM, PHC1, PEX7, PGK1, PHF8, PIAS4, PGAP3, PIANP, PIDD1, PEX5, PGM3, PHKB

Column: 41525_2024_436_MOESM1_ESM.pdf-58-PIEZO2; 41525_2024_436_MOESM1_ESM.pdf-58-PIEZO2_1
Genes (27): PIGO, PIK3C2A, PIGQ, PIGH, PIK3C3, PIGK, PIGB, PIK3AP1, PIGY, PIGG, PIGT, PIGM, PIK3R2, PIGN, PINK1, PIGL, PIGV, PIGP, PIGS, PIK3CA, PIGW, PIGU, PIP5K1A, PIGC, PIGA, PIK3R1, PIGF

Column: 41525_2024_436_MOESM1_ESM.pdf-59-PIP5K1C; 41525_2024_436_MOESM1_ESM.pdf-59-PIP5K1C_1
Genes (39): PMPCB, PLXNB1, PMS1, PLIN1, PLK2, PLXNA1, PLXNA3, PLEKHG5, PMP22, PLXNA2, PMP2, PLA2G6, PLAC8L1, PLG, PLK4, PIWIL1, PISD, PLP1, PLN, PLCH1, PKN2, PLXND1, PLCB3, PLK5, PLEKHG2, PLOD1, PMM2, PLCD1, PLD3, PMPCA, PKP2, PLAA, PITRM1, PLCB1, PLEC, PLOD3, PITX3, PJA1, PLCH2

Column: 41525_2024_436_MOESM1_ESM.pdf-60-PMS2; 41525_2024_436_MOESM1_ESM.pdf-60-PMS2_1
Genes (38): PNPLA8, POLA1, POMK, POGZ, POLE3, POP1, POLD4, POLD1, POLE4, POLR1C, POLR2A, POPDC3, POLD3, PNKD, POLR3GL, POGLUT1, PNKP, POFUT1, POLR3A, POMGNT1, POLD2, POC1A, POMT2, POLG2, POLG, POLE, PNPLA6, PNPO, POLR3B, POLE2, PMS2, PNPLA2, POLH, PNP, POLRMT, POMT1, PNPT1, POMGNT2

Column: 41525_2024_436_MOESM1_ESM.pdf-61-POR; 41525_2024_436_MOESM1_ESM.pdf-61-POR_1
Genes (42): PPP2R5C, PPP2R2C, PRKACA, PREP, PPP3CA, PPP1R15B, POU1F1, PRF1, PRICKLE2, PPP2CA, PPT1, PPP2R2B, POU6F2, PRDX1, PREPL, PPRC1, PPP1R21, PPP2R5A, PPP1CB, PPP1R35, PPARGC1A, POU3F3, PPP1R12A, POT1, PPM1D, PPP2R5B, PPFIBP1, PRIM1, PPA2, PORCN, PPIL1, PRICKLE1, PRKACB, PPOX, PRIMA1, PRDM16, PQBP1, POU3F2, PPP2R5D, PRDM12, PPP2R1A, PPFIA1

Column: 41525_2024_436_MOESM1_ESM.pdf-62-PRKAG2; 41525_2024_436_MOESM1_ESM.pdf-62-PRKAG2_1
Genes (40): PRODH, PRKDC, PRMT7, PRSS12, PSEN1, PRX, PSAP, PRPH, PRKCG, PRSS1, PSAT1, PSMG2, PRPF8, PSEN2, PRPS1, PRPF18, PRKRA, PROCA1, PSMB1, PSMG4, PRMT9, PSMD12, PRNP, PROC, PSMB8, PTBP1, PSPH, PRRT2, PRUNE1, PRKAR1B, PRKCA, PRR12, PLPBP, PROX2, PSMA7, PSMC5, PRKD1, PRKAR2B, PRRX1, PRKAR1A

Column: 41525_2024_436_MOESM1_ESM.pdf-63-PTCH1
Genes (37): PYGL, PTHLH, PTK7, PYGM, PUS3, PTRH2, PTEN, PTPN4, PUM1, PUS1, PTDSS1, PUF60, PTRHD1, PTS, PTF1A, PTPRD, PTPN23, PTPN11, PUM2, PTPN12, PTH1R, PYCR2, CAVIN1, PTPRK, PURA, PTCH2, DISP3, HACD1, PYCR1, PTPRT, PTCHD1, PUS7, NECTIN1, PTH2R, PTPRJ, PYROXD1, PTPRQ

Column: 41525_2024_436_MOESM1_ESM.pdf-63-PTCH1_1
Genes (38): PUS3, PURA, PYROXD1, PUF60, PTF1A, PTCHD1, PTPN11, PTPN12, PUS7, PTH1R, PTPRQ, PTPRD, PYGM, NECTIN1, PTPN23, PTHLH, PTPN4, DISP3, PTEN, HACD1, PUM1, PTPRJ, PTPRT, PYCR2, PTPRK, PTK7, PTDSS1, QARS1, PTCH2, PYGL, PTS, PTH2R, CAVIN1, PUS1, PUM2, PTRHD1, PYCR1, PTRH2

Column: 41525_2024_436_MOESM1_ESM.pdf-64-QDPR; 41525_2024_436_MOESM1_ESM.pdf-64-QDPR_1
Genes (42): RAPSN, RAB27A, RAX, RAF1, RABGGTA, RAB39B, RAPGEF1, RB1, RAD50, RAD21L1, RAI1, RAC1, RAB14, RAB7A, R3HDM1, RALGAPB, RAD51C, RAD51, QRICH1, RARS2, RAD51D, RABL6, RANBP2, QRSL1, RALA, RALGDS, RAB11A, RAB11B, RAB23, RARB, RAB3GAP1, RALGAPA1, RAB18, QRFPR, RAP1B, RAB3GAP2, RAB2A, RARS1, RAP1GDS1, RAD21, RAB40AL, RAC3

Column: 41525_2024_436_MOESM1_ESM.pdf-65-RBBP8; 41525_2024_436_MOESM1_ESM.pdf-65-RBBP8_1
Genes (44): RBM20, RBMS3, RBPJ, REPS1, RILPL2, RFX3, REV3L, RHBDF2, RGR, RFX7, RFX4, RGMA, RBM27, RECQL4, RBM26, REEP2, RCBTB1, REST, RHEB, RIMS1, RGS7, REEP1, RFC1, RCL1, RBMX, RBM10, RECQL, RDH11, RHOBTB2, RBFOX1, RBM7, RBM28, RBCK1, RELN, RGL1, RFX8, RBM8A, RGS6, RCAN1, RHOA, RFT1, RBP4, RET, RERE

Column: 41525_2024_436_MOESM1_ESM.pdf-66-RIMS2; 41525_2024_436_MOESM1_ESM.pdf-66-RIMS2_1
Genes (41): RNASEH2C, RNASEH1, ROR2, RLIM, RNF38, RPL11, RNF170, RIPK1, RNASEH2B, ROBO1, RPL26, RIPPLY1, RMND1, RIN2, RINT1, RNF216, RNFT2, RNF5, RNASET2, RORB, RPGRIP1L, RNF113A, RNF135, RPL10, RNF43, RNASEH2A, RPH3A, RPL35A, ROS1, RNPC3, RORA, RIT1, RNF168, RPGRIP1, RNF13, RNF125, RLF, RPIA, ROGDI, ROCK2, ROBO3

Column: 41525_2024_436_MOESM1_ESM.pdf-67-RPL5
Genes (39): RPS26, RRAS, RTN4IP1, RPS6KA3, SALL1, RTEL1, SAMD9, RPS23, RSRC1, RPS24, RSPRY1, RTTN, RYR2, RREB1, RRP8, RPS28, SACS, RYR1, SAMD12, RUSC2, RRAS2, RPS7, RTN2, RUNX1, SATB2, RPS10, SAMD9L, RYR3, RPS17, SARS2, RXRB, SATB1, SAMHD1, RPS19, RPS20, RPLP1, SAR1B, SASS6, RRM2B

Column: 41525_2024_436_MOESM1_ESM.pdf-67-RPL5_1
Genes (40): SAMD9L, SASS6, RPS26, SAMHD1, RPS20, RPS10, RPS19, SATB1, RSRC1, RYR3, SATB2, RXRB, RPS7, RRM2B, RTN2, RRAS2, RTEL1, RPLP1, RPS28, SAMD9, RYR1, RTN4IP1, RRP8, RUSC2, SARS2, RPS6KA3, SARS1, RPS23, RYR2, SACS, RPS17, SALL1, SAR1B, RPS24, RSPRY1, RRAS, RTTN, SAMD12, RREB1, RUNX1

Column: 41525_2024_436_MOESM1_ESM.pdf-68-SBDS; 41525_2024_436_MOESM1_ESM.pdf-68-SBDS_1
Genes (36): SCN4B, SCN3B, SCLT1, SCHIP1, SCN8A, SC5D, SDHB, SCAMP5, SCO2, SCUBE2, SCN2B, SCAF4, SDHAF2, SCN1B, SCAPER, SDCCAG8, SCP2, SCN1A, SDHA, SCO1, SCN9A, SCN11A, SCN3A, SDHAF1, SCN5A, SCG2, SCYL2, SCN10A, SBF1, SCN4A, SCUBE3, SCARB2, SBF2, SCGN, SCYL1, SCN2A

Column: 41525_2024_436_MOESM1_ESM.pdf-69-SDHC; 41525_2024_436_MOESM1_ESM.pdf-69-SDHC_1
Genes (41): SEC31A, SEC16A, SGCE, SEPSECS, SETX, SEMA6A, SETD1B, SETD2, SGMS2, SDHD, SGCB, SF3B1, SF1, SGPL1, SEPTIN9, SEMA6B, SEMA4A, SFTPA2, SEC61A1, SGMS1, SEC24D, SERAC1, SFXN4, SF3B4, SETBP1, SET, SEMA5A, SGCG, SETD5, SEPTIN6, SEC23B, SEPTIN10, SFTPA1, SEMA3A, SEC23IP, SGCA, SEMA3E, SDK2, SETD1A, SELENON, SGCD

Column: 41525_2024_436_MOESM1_ESM.pdf-70-SGSH; 41525_2024_436_MOESM1_ESM.pdf-70-SGSH_1
Genes (44): SIRT2, SIX3, SLC19A2, SHANK2, SH2B3, SHROOM4, SLC16A2, SH3TC2, SIAH1, SHANK3, SHH, SLC12A3, SHOC2, SHANK1, SLC12A2, SLC10A7, SHISA6, SH3PXD2B, SIN3B, SLC12A5, SLC18A3, SHMT2, SLC13A5, SIK3, SKI, SKIDA1, SLC17A5, SLC19A3, SI, SIN3A, SIX4, SIGMAR1, SKIC2, SIK1, SLC12A1, SIL1, SGSM3, SLAIN1, SIX6, SLC12A6, SLC16A1, SKA1, SIM1, SLC18A2

Column: 41525_2024_436_MOESM1_ESM.pdf-71-SLC1A1; 41525_2024_436_MOESM1_ESM.pdf-71-SLC1A1_1
Genes (40): SLC30A9, SLC25A1, SLC25A46, SLC25A12, SLC25A39, SLC30A10, SLC25A19, SLC31A1, SLC25A4, SLC26A4, SLC2A2, SLC26A2, SLC2A10, SLC25A38, SLC25A3, SLC35F1, SLC27A4, SLC25A20, SLC25A42, SLC1A4, SLC22A5, SLC33A1, SLC35C1, SLC35A2, SLC35A3, SLC25A22, SLC1A3, SLC25A15, SLC25A13, SLC35D1, SLC25A32, SLC25A26, SLC26A3, SLC30A5, SLC25A24, SLC20A2, SLC1A2, SLC25A23, SLC35A1, SLC2A1

Column: 41525_2024_436_MOESM1_ESM.pdf-72-SLC36A2; 41525_2024_436_MOESM1_ESM.pdf-72-SLC36A2_1
Genes (43): SLC9A7, SLC6A8, SLC4A11, SLC9A6, SLK, NHERF1, SLC39A4, SLC3A1, SLC7A9, SLC7A10, SLC6A3, SLC46A1, SLC4A1, SLC39A13, SLC52A2, SLC6A19, SLC7A7, SLC44A1, SLCO1C1, SLC7A8, SLITRK5, SLC6A1, SLC52A3, SLC6A20, SLC3A2, SLC5A6, SLC40A1, SLC4A4, SLX4, SLC5A1, SLC6A17, SLC9A1, SLC45A1, SLC5A7, SLC5A5, SLC7A5, SLC6A5, SLITRK6, SLC39A8, SLC39A14, SLC37A4, SLC9A9, SLC6A9

Column: 41525_2024_436_MOESM1_ESM.pdf-73-SMAD4; 41525_2024_436_MOESM1_ESM.pdf-73-SMAD4_1
Genes (28): SMC3, SMARCD1, SMS, SMYD5, SNAPC5, SMOC1, SMC1A, SMARCA4, SMO, SMN1, SMG8, SMARCAL1, SMPD1, SMG9, SMAD9, SNAP25, SMARCA2, SMARCE1, SMARCD2, SMARCB1, SMAD6, SMARCC2, SMCHD1, SNAP29, SMURF2, SMPD4, SNAPIN, SMARCA1

Column: 41525_2024_436_MOESM1_ESM.pdf-74-SNCA; 41525_2024_436_MOESM1_ESM.pdf-74-SNCA_1
Genes (38): SPAG5, SNIP1, SOX4, SPATA13, SNX27, SPAG17, SORD, SPARC, SORCS3, SOX11, SOD1, SOX2, SNRPB, SNX10, SOBP, SP2, SNX14, SOS2, SNRPE, SOX6, SON, SOX5, SPDL1, SNX3, SNTG1, SOX18, SPECC1L, SNTA1, SOS1, AFG2A, SOX9, SP7, SOX3, SNRPN, SNRPD1, SOX10, SPAST, SNX5

Column: 41525_2024_436_MOESM1_ESM.pdf-75-SPEG; 41525_2024_436_MOESM1_ESM.pdf-75-SPEG_1
Genes (36): SPG11, SPTLC2, SPTLC1, SQSTM1, SPOCK1, SPEN, SPTAN1, SPRY2, SRSF1, SPTBN4, SPTBN2, STAC3, SPG7, SRP54, SPG21, ST7, SRGAP3, SRC, SRPX2, SSBP1, SRSF11, ST3GAL5, SSTR1, SPINK1, SPINK5, SPRED1, SPOP, ST3GAL3, SPR, SRRM2, SSR4, SRCAP, SRD5A3, SPTBN1, STAG1, SPART

Column: 41525_2024_436_MOESM1_ESM.pdf-76-STAG2; 41525_2024_436_MOESM1_ESM.pdf-76-STAG2_1
Genes (39): STRADA, SUFU, STX11, SUSD4, SVIL, SUMF1, STX3, SUOX, SUCLG1, SURF1, STIM1, STC1, STXBP5L, STT3A, SUCLA2, STXBP1, SUPT16H, STYXL1, STK11, SUZ12, STARD7, STRA6, SV2A, STXBP5, STX1B, SV2C, STS, SVEP1, STAT2, SYCN, STUB1, STIL, STK32C, SUMF2, STT3B, STAMBP, STARD9, KMT5B, STX1A

Column: 41525_2024_436_MOESM1_ESM.pdf-77-SYDE2
Genes (41): TANK, TARDBP, TALDO1, TBC1D20, SYNJ1, TAF2, TBC1D23, TASP1, SYNE2, TBC1D7, SYNRG, SYNCRIP, TARS1, TACO1, SYT2, TAC3, TBC1D32, TARS2, TAF13, SYN1, SZT2, SYT14, TAF6, TBCD, TAB2, TAOK1, TBC1D8, SYNGAP1, TBC1D2B, TANGO2, TAT, SYNE1, SYP, TADA1, SYT1, SYT15, TAF1, TBC1D24, TANC2, TAF1C, TAF1L

Column: 41525_2024_436_MOESM1_ESM.pdf-77-SYDE2_1
Genes (42): SYT1, TAF1C, TAFAZZIN, SYNJ1, TAF6, TBC1D7, TANGO2, SYN1, SYT14, SYNRG, TBCD, SYT15, TADA1, TBC1D20, TARS1, TBC1D23, TBC1D2B, TAF1L, TANK, TAOK1, SYP, TARS2, SYNE2, TBC1D32, TAF2, TARDBP, TAC3, SZT2, SYNGAP1, TBC1D8, TBC1D24, TAT, TACO1, SYNE1, TANC2, TAF1, SYT2, TASP1, TALDO1, SYNCRIP, TAB2, TAF13

Column: 41525_2024_436_MOESM1_ESM.pdf-78-TBCE; 41525_2024_436_MOESM1_ESM.pdf-78-TBCE_1
Genes (45): TECR, CRIPTO, TCTN2, TET2, TGFB3, TBR1, TBCK, TCAP, TGFBR2, TBX1, TFAP2A, TBL1XR1, TGDS, TCTN1, TCN2, TBX6, TCF7L2, TGFB1, TERF2IP, TECRL, TELO2, TDP2, TCOF1, TFE3, TCF4, TERT, FYRD1, TFAP2B, TBP, TCF12, TDP1, TCF20, TFG, TFR2, TET3, TG, TGFBR1, TET1, TBK1, TBX2, TCTN3, TENM2, TENM3, TECPR2, TFCP2L1

Column: 41525_2024_436_MOESM1_ESM.pdf-79-TGIF1; 41525_2024_436_MOESM1_ESM.pdf-79-TGIF1_1
Genes (43): TMCO1, TINF2, TKT, TMEM126A, THUMPD1, TMEM106B, TIA1, THAP11, TMEM138, TMEM231, TMEM135, TGM6, TMEM222, TM4SF20, TIMM22, TMEM216, TMEM107, TH, TK2, TM4SF19, THRB, VMA12, THG1L, TMEM237, TMEM126B, THAP1, TMEM147, THSD7A, TMEM165, THOC2, TIMM50, TMEM178A, TM2D3, TLE1, THRA, TIMM8A, TGM3, TLK2, TMEM132D, TIMMDC1, THOC6, TLR3, TMEM127

Column: 41525_2024_436_MOESM1_ESM.pdf-80-TMEM240; 41525_2024_436_MOESM1_ESM.pdf-80-TMEM240_1
Genes (41): TMEM42, TMEM87B, TMLHE, TMPRSS9, TNS3, TNR, CLTRN, TNNT3, TNRC6B, TMEM70, LYSET, TNPO2, RXYLT1, TNNT1, TNKS, TOP2B, TNNI3, TMEM43, TNFRSF11B, TNNC1, TMEM260, TMTC3, MYMK, TNNI2, TNFRSF11A, TMPO, TNPO3, TNIK, TOE1, TMEM38B, TMEM92, TMEM63A, TONSL, TOMM70, TOP3A, TNNT2, TMEM67, TOP3B, TNN, TMX2, TMEM65

Column: 41525_2024_436_MOESM1_ESM.pdf-81-TOR1A; 41525_2024_436_MOESM1_ESM.pdf-81-TOR1A_1
Genes (44): TPRKB, TREX1, TRIM8, TP73, IFT54, TRIM36, TRAK1, TRIM63, TRAPPC6B, TRAPPC12, TRDN, TRIM17, TRAP1, TRIM37, TPO, TRERF1, TPP2, TRAPPC10, TPM2, TRAPPC4, TRIM71, TRA2B, TOR1AIP1, TRIM47, TRAPPC11, TRAPPC2L, TRAPPC9, TP53TG5, TPRN, TRIM2, TRIM32, TPM3, TP63, TPM1, TPK1, TREM2, TP53RK, TPI1, TRH, TRAF7, TPP1, TP53, TRAIP, TRIM54

Column: 41525_2024_436_MOESM1_ESM.pdf-82-TRIO; 41525_2024_436_MOESM1_ESM.pdf-82-TRIO_1
Genes (38): TRIT1, TSC2, TRMT10A, TRMT5, TTC28, TRIP13, TRPS1, TRIP4, TRPC3, TRPV6, TTC5, TRIP12, TRPM3, TRPV4, TSHZ3, TTC8, TRMU, TTC19, TSPAN7, TSC1, TSPAN18, TSHR, TSHB, TSEN2, TRRAP, TRMT1, TRPM6, TSFM, TSEN54, TTC1, TRIP11, TTBK2, RO60, TRMT10C, SKIC3, TSEN15, TSEN34, TRNT1

Column: 41525_2024_436_MOESM1_ESM.pdf-83-TTI1; 41525_2024_436_MOESM1_ESM.pdf-83-TTI1_1
Genes (46): TUBA1A, TUBA8, TUBB, UBN2, UBA7, TUBAL3, UBQLN1, UBE3B, UBE3A, TUSC3, UAP1, UBE4A, U2AF2, UBE3C, UBAP1, UBE2A, TUBA3E, UBQLN2, TTPA, UBA1, TUBB4A, TWIST1, TYMP, TUBGCP6, TXN2, TUBB2A, TUBGCP2, TWIST2, TXNRD2, TXNDC15, UBA5, UBE2J2, TUB, TTI2, UBE2H, TYROBP, TTR, TUBB3, TUFM, TUT1, TUBB2B, TUBA4A, TUBGCP5, TUBGCP4, TTN, TUBG1

Column: 41525_2024_436_MOESM1_ESM.pdf-84-UBR1; 41525_2024_436_MOESM1_ESM.pdf-84-UBR1_1
Genes (41): USB1, UQCRC2, USP18, UMOD, UFC1, UNC13B, UMPS, UQCRQ, UPF3B, UGP2, UQCC2, UNC80, UBR7, UBTF, UPB1, UNC13A, UQCRB, UNC45B, UROC1, UBTD2, UFSP2, UPF2, USP2, UCHL1, UNC5A, UROD, USH1C, UGDH, UIMC1, UGT1A1, ULK2, UQCRFS1, UBR4, USP24, UNC79, UPF1, UNC45A, USP15, ATP5MK, UFM1, UROS

Column: 41525_2024_436_MOESM1_ESM.pdf-85-USP27X; 41525_2024_436_MOESM1_ESM.pdf-85-USP27X_1
Genes (40): USP44, VDR, VPS37A, VPS51, VAMP4, VAMP1, WAC, VIPAS39, VARS1, VPS41, VWA3B, VPS45, VPS11, VAMP2, USP9X, VHL, VMA21, VPS4A, VCP, VWA1, VPS53, VAX1, VARS2, VPS13A, VPS13D, VRK1, VPS35, VCL, VPS33B, VEZF1, VAPB, VKORC1, VPS36, USP7, VAC14, VPS16, VPS26A, VLDLR, VPS33A, VPS13B

Column: 41525_2024_436_MOESM1_ESM.pdf-86-WARS; 41525_2024_436_MOESM1_ESM.pdf-86-WARS1
Genes (44): XPC, XDH, WFDC1, DYNC2I1, WDR48, WDR37, WDR73, CFAP44, WDR5, WNT5A, WDR35, WARS2, WNT4, WDR26, WASF1, WFS1, WNK1, XIRP1, WRAP53, WAS, WDR45B, WDR87, WWOX, WDR62, XPNPEP2, WDR93, WDR4, XPNPEP3, WDR45, WDR13, WDFY4, CFAP43, WT1, WWP2, XPA, DYNC2I2, WIPI2, WDPCP, WNT1, NSD2, WDR81, WNT3, WDFY3, WRN

Column: 41525_2024_436_MOESM1_ESM.pdf-87-XPO7; 41525_2024_436_MOESM1_ESM.pdf-87-XPO7_1
Genes (44): XRCC6, XPR1, ZBTB42, ZBTB16, YWHAZ, ZBTB20, YARS1, ZBTB24, ZDHHC15, XYLT1, YTHDF3, YTHDF1, ZBTB18, ZDHHC9, ZFYVE27, YAP1, ZBTB11, XRCC1, ZEB2, YIPF5, YY1, ZC4H2, YWHAE, ZFX, ZFAND2B, ZFYVE26, XRRA1, YARS2, ZC3H14, ZCCHC8, YWHAG, XPOT, ZFAT, YY1AP1, ZBTB7A, XYLT2, XRCC4, ZFP57, YIF1B, ZFHX4, YME1L1, ZC3H4, ZFHX2, ZBTB40

Column: 41525_2024_436_MOESM1_ESM.pdf-88-ZIC1; 41525_2024_436_MOESM1_ESM.pdf-88-ZIC1_1
Genes (33): ZNF592, ZNF142, ZNF668, ZNF599, ZMYM5, ZNF423, ZMYND11, ZMIZ1, ZSCAN25, ZNF713, ZMYM6, ZNF526, ZSWIM8, ZNF528, ZNF462, ZIC3, ZMYM2, ZNF407, ZNRF3, ZNF804A, ZNF292, ZSWIM6, ZNHIT3, ZNF589, ZNF420, ZPR1, ZMYM3, ZIC2, ZNF335, ZNF41, ZNF711, ZNF148, ZNF81
